Gene lists read by software from the paper's tables and supplementary files (Rummagene). Names were converted to human gene symbols, whatever the organism studied; row order is not kept.

Genes (186): ABCB1 ABCF1 ACP5 ADAR ADCY3 AHI1 AKT3 ANKRD17 ARAF ARID3A ASCC3 ASXL1 BAX BCL3 BIRC2 BLM CACNA2D2 CACNB1 CASP10 CASP7 CCNT1 CD151 CD3G CD53 CD58 CD63 CD81 CD84 CD8A CHD2 CHD7 CIITA CLEC16A CLPB CNOT3 COPA CREB1 CSF1 CTC1 CTCF CTSF DAGLB DAXX DDX41 DHX36 DIDO1 DIS3 DNMT3A DPP4 EED EIF4B ELAVL1 ELP2 ENTPD1 EP300 ERCC6L2 ERLIN1 ETS2 F5 FADS1 FCRL3 FLI1 FLNA FLNB GALNS GBP5 GNAS GNB5 GPRASP1 GYPC HCST HELLS HMGB2 HPS3 IDH2 IGF2R IGSF8 IKZF2 IL10RA IL11RA IL18R1 IL27RA IL2RG INO80 INTS12 IQCB1 IRF3 ITGAL ITPR3 JAK1 KDM4A KDM6A KMT2D KPNA1 LIG4 LRBA LRRC8A LY9 LYST MAP3K12 MAP3K2 MAP3K7 MAP4K1 MAP4K4 MAPK1 MAPKAPK3 MED1 MRE11 MRTFA MS4A1 MTOR MVK MX2 MYH9 NBEAL2 NBN NCKAP1L NCOR2 NEU1 NF1 NFAT5 NFE2L2 NLK NOTCH1 NPEPPS OTUB1 P2RY10 PAFAH1B1 PDE3B PIAS3 PIEZO1 PIK3CB PIK3CG PLCG1 PLEC POLE PPP3CA PPP5C PRDM1 PRRC2A PSAP PTEN PUS1 RAD50 RAP1B RAPGEF2 RASGRF2 RECQL4 RFX5 RNASEH2A RNF135 RRAGB SF3A1 SF3B1 SIGIRR SKIC2 SMARCA2 SOCS1 STAT3 STAT5A TAB3 TAPBP TBK1 TBX21 TCIRG1 TENT5C TGFBI TICAM1 TIRAP TMC8 TNFAIP3 TOLLIP TONSL TRAF3 TRAF6 TRIB2 TRIM62 TRPV2 TSC2 TTC7A TYK2 U2AF2 UNG VAV1 VLDLR VPS33B
Column: pone.0261002.s008.xlsx-Sheet1-Gene; pone.0261002.s008.xlsx-Sheet1-Gene_Ensembl_ID
Caption: fractions, base counts, presence in databases, discovery p-values and predicted deleteriousness are shown in **S6 Table**  Nonsynonymous mutations.All nonsynonymous somatic mutations detected in the study.(XLSX)  Click here for additional data file

Genes (65): ABTB3 ACAP1 ARHGAP15 BIRC3 CUL7 CYLD DDX1 DLG1 DNMT3A DUSP4 ELMO1 ERAP1 F5 FANCD2 FANCI FLI1 FLNA FOXO1 FYN GALC GRK2 GUSB HERC5 HNRNPL IDH1 IKZF2 IL11RA IL16 INO80 ITGA5 ITGAL KMT2D MAP3K12 MAP3K5 MAP3K7 MOV10 MS4A1 MTOR MYO18A NF1 NFRKB NLRX1 NOD1 NUP214 OAS1 PIK3CA PIK3R1 PIM1 PKN1 PRF1 PRKCA PSMB6 RBBP4 RCAN1 RFTN1 RIPK2 RNASEH2B RNF41 SENP2 SHC4 SKIC2 SOS2 TRIM28 ULK1 USP44
Column: pone.0261002.s010.xlsx-Sheet_1-Gene; pone.0261002.s010.xlsx-Sheet_1-Gene_Ensembl_ID
Caption: p = 0.25. A full list of the detected synonymous mutations is shown in **S8 Table**  Synonymous mutations.The synonymous mutations detected in the study.(XLSX)  Click here for additional data file

Paper: PMC8651110
